Source: Rummagene, which extracts columns of genes from supplementary tables. Genes are given as human symbols even where the study used another organism, and not in the table's order.

Genes (10): PIK3CB RICTOR TSC2 MTOR TSC1 PIK3CA PTEN ILK FOXO1 FOXO3
Column: 1463732.f1.docx-0-Predicted_Functional_Partners
Caption: The supplementary file contains two supplementary figures and two supplementary tables. Supplementary Figure 1: phylogenetic relationship of 20 different species for the AKT3 gene. Supplementary Figure 2: CPG island for the AKT3 gene in buffalo and cow using two different software tools. Supplementary Table 1: predicted protein-protein interaction of cow and buffalo AKT3. Supplementary Table 2: list of predicted domains in cow and buffalo for AKT3 gene  Click here for additional data file

Paper: PMC5976927
